Gene lists read by software from the paper's tables and supplementary files (Rummagene). Names were converted to human gene symbols, whatever the organism studied; row order is not kept.

Genes (16): SLC4A1AP, ESF1, TFB2M, LRPPRC, RFC4, NKRF, PPM1G, TBL3, SLIRP, CAD, SELENBP1, MSH6, BYSL, PDCD11, DDX52, VPS13C
Column: nihpp-2025.10.03.680361v2.nxml-Table_1-Protein

Paper: PMC12621695
